Paper: PMC11699035
Source: Rummagene, which extracts columns of genes from supplementary tables. Genes are given as human symbols even where the study used another organism, and not in the table's order.

Column: 262_2024_3920_MOESM11_ESM.xlsx-Immune_gene_Cluster_1-gene
Genes (1047): IL15RA ICAM1 MSRB3 CCDC69 PLEK HLA-DRB5 ACAP1 CHST15 LAIR1 CD300C TMEM37 VNN1 IGF1 TIMD4 PRKCD RRAS SPI1 TOR4A SYNPO NAMPT NINJ1 SLC37A2 MAN1C1 DOK1 RAP1A FBLN5 CHI3L2 IL6R CD300LF SLC2A9 CMKLR1 SYTL3 IFI30 NTAN1 HLA-DQA2 SLC7A7 NFKB2 CD1C CD55 APOL3 ADPRH CH25H ZNF10 LILRA6 PAQR3 CXCL3 CD4 TWF2 SIPA1 BST1 CSTB IL1R1 LILRB2 RETN CEACAM4 LACTB SAT1 CXCL16 CCR5 NFATC2 NAGPA MAPK13 CD83 CCR1 PDCD1 SHMT1 FCGR1A SOD2 APOE GMIP SIL1 CD86 CD180 PI3 IL7R STARD8 TM6SF1 PTCRA AXL CCL17 SCIMP HAMP SBSN HCST LPCAT2 ITGAM FPR3 MERTK APBB1IP DNASE1 FTH1 DPEP2 CSF2RA FAH NCF1 STIM2 HPGDS RHBDF2 SLC25A19 MYO7A CARD16 GNG10 TLR5 IL2RA TMEM150B NPC2 MAN2B2 SLC46A3 RBM47 GPNMB TGM2 MMP3 TRPM2 PSMD3 SLC30A1 PF4V1 CD14 RPS6KA1 PTPRC TGFBR1 CP NCF4 LILRA1 EPB41L3 LILRB3 KREMEN1 EMB EVI2B CHST13 GPR65 CXCR3 EHBP1L1 CHTOP DNAJC25-GNG10 SLC16A3 BCL2A1 SH2B3 TMEM119 GIMAP6 TMEM86A FAM3B GALNT6 FGR PBX1 TMEM106A CYP2S1 CPVL DCAF6 RGS10 CLCF1 ACP3 ZBTB7B GIMAP5 CATSPER1 CNDP2 CLEC5A GIMAP2 CTSA IBSP COTL1 MGST1 MLKL IL10RA LTC4S C3AR1 PRAM1 TLDC2 CD302 RENBP TES HLA-DQB1 STAT5A RNPEPL1 SNAI3 KMO DYSF COL8A2 STEAP4 CORO1B DISP1 SPP1 RNF149 WDFY4 CTSS CR1L SAMSN1 IL10 CSF2RB AP1B1 EFNA1 METRNL ADGRE2 ITK DENND1C APOC4 RHOH DSC2 PTAFR BCL3 HDGFL3 CMTM7 UNC13D RGS2 SPNS3 A2M APOC1 LGALS9 GIMAP7 VSIR LILRA2 CD226 ARPC1B CD69 ZNF682 ADA2 HSD11B1 TRIM38 SQOR TYROBP RASSF3 GCA SLPI PLCG2 MS4A7 NABP1 GAA GIMAP4 PILRA CD5L TNFAIP2 CREBL2 PRR13 RNASE1 M1AP TNFSF18 TGFBR2 ZNF711 RASL11A CCL18 GNGT2 MPEG1 RHOG NAGA STX11 VMO1 MAN2A1 SPIN3 FYB1 SNX20 ZNF48 GCNT1 PSAP LY75 FAM78A C1orf162 CYB561A3 EBI3 OSCAR PAOX CCL5 CD300A RELB FCN1 SPINT1 TNFRSF14 C2 GIMAP8 TSPAN14 HEXA CD59 LITAF FBXO32 PDK3 TBC1D2 C19orf38 TAL1 PTPN6 LGALS9B IKZF1 CEBPD RNASE2 LHFPL2 PLA2G7 VAV1 PIK3R6 SCPEP1 MTMR14 HLA-DPB1 LILRB4 PIK3IP1 CLEC7A CCRL2 ITPKC IFNLR1 FRRS1 GSDMA FBP1 TPP1 SOCS3 ASAH1 RRM2B CCR7 TLR2 CTSD UNC93B1 CTSW FAM177B ZMYND15 CX3CR1 IL1RN PIK3CD STAB1 LGALS9C PIK3CG CSF1 CORO1A CXCL2 KCNQ1 TDO2 RELT IRAG2 CYRIB ALOX15B SIGLEC14 ARSA PLAAT4 NCKAP1L ADAMTSL4 SLC24A5 CD53 HIPK3 PLK3 CYBA PTGS2 MAFB ST6GAL1 NCOR2 NLE1 CD163L1 CD244 DCUN1D2 MAGED4B CFB CLEC4A VMP1 CLEC12A GRB2 LRRC25 CEBPA TLR10 SLC11A1 MARCO GZMB ATP6V0E1 SP100 IL17RA FOLR3 SIGLEC10 LRRC8C DHRS3 RNF130 NAAA ADAMDEC1 ZC3H12A SH3BGRL SIGLEC1 RGS1 SOAT1 POLD4 TREM1 PIM1 IL18R1 CCL20 NAPSA ACP5 PRRG4 CASP5 SIGLEC8 TMEM156 TTC7A PTX3 HLA-DRB1 CD1D IL18 TRPV2 CFD CYTIP IL1A FAS AIRE GPX1 CCL2 LAIR2 LYZ DOCK8 LRG1 RPS6KA4 SERPINB1 MRC1 PTGS1 CEP78 ABCC3 SCIN PLB1 PSTPIP1 MYEF2 CD48 SLCO2B1 CAPZA1 VDR PGBD1 IL1B RNASET2 MFNG ANKH APOBR VAMP3 MKNK1 NNMT MNDA S100A9 TBXAS1 ADORA3 KLHL23 IGFBP6 MPP1 KCNE3 NCF2 CXCR4 DEF6 FUT4 FUCA1 C1QC PLCB2 WAS BATF TNNI2 SUCNR1 SERPINB9 HLA-DQA1 REL SIGLEC7 SLC66A3 CPPED1 PTGER4 ICAM4 ALPK1 DAPP1 BEST1 CRYBB1 GPR84 CXCR2 PROCR BIRC3 ARHGDIB IL12RB1 P2RY13 B3GNT8 IL16 MMP19 IRF8 ALOX5AP INPP5D CD47 ADGRE3 TYMP ARRB2 AKR1A1 ARHGAP15 RGS18 FCGR3B PIK3R2 FCER1G CD209 CLDN7 HLA-DRA PDZK1IP1 SLC7A8 IL15 MS4A14 PTPN2 LYN ZNF84 TCIM CSF3R LST1 LYVE1 SERPINB8 PPME1 BCAP31 TLR4 ITGB5 GPR160 PLTP ALDH3B1 SPATA32 AADAT TMEM52B CYFIP1 C1S JAK2 P2RY12 PLA2G15 IKBKE ITGB2 GLIPR1 ELL2 PLBD1 NUPR1 ACSL4 DPYD LAT2 NLRC4 MS4A4E CCL8 STS LILRA3 C1R CD300LB ITGAL GNA15 TNFAIP8 FOLR2 SIRPB2 ZDHHC12 OSTF1 CEP295 TMC8 PI4K2A TLR1 GBP2 SERPINB2 KCNJ5 CALHM6 PKD2L1 HCLS1 NPL CITED4 GBGT1 EFEMP1 CASP4 SRFBP1 FCAR CEBPB ATP8B4 TBC1D10C SLC6A16 ST8SIA4 PALD1 SYTL2 PPARG CSTA ASGR2 SPIDR FCGR3A FCGRT OPRL1 IER3 SFMBT2 FGD3 ANKRD22 FOXP3 MBD4 G0S2 IL4R TNFRSF11A CYP19A1 HCAR2 SIGLEC5 SLC39A14 SMPDL3A NFKBIE FGD2 CELA1 DENND2D IL2RG MAN1A1 ST14 BTK CAPG SS18L1 FGD4 MGAT1 MBNL1 TNFSF8 CD52 STAT6 HK3 FXYD5 ACSL1 FPR2 CEACAM21 MYOF PTBP3 TIPE2 ADAM28 MCEMP1 CCR2 ARL11 UCP2 MILR1 RNASE3 TREML1 VNN2 APOBEC3G GAL3ST4 MLXIPL IFNGR2 MS4A6A DOCK4 TIPE3 SERPINA1 PSMB10 CPD SLC2A5 DOCK2 NOD2 TRIM34 FAM20A CCL7 LPAR6 MS4A6E SERPING1 MAP4K1 CXCL12 SIGLEC9 C1QA RGS19 IL1R2 S100A4 P2RY8 MAPKAPK2 LILRB5 GPR132 ARHGAP27 TNFRSF1B LRRC37B CTSL PFN1 APOBEC3C GHRL ALOX5 DOK2 CD247 LCK PRR3 PURG VSIG4 LAPTM5 LPAR5 CSF3 VAMP8 TPM3 LCP2 HCK TGFB1 CD177 MAPKAPK3 GPSM3 ABCD1 MR1 CCDC88B F13A1 B3GNT2 ATP2A3 C9 FCGR2A PARVG IL21R PTPN7 CXCL1 NRROS GPRIN3 CD68 RDH10 ZNF202 ARPC2 C3 RAB43 SP140 GPR141 LRRK1 SELL VENTX TMEM109 RAB20 RAB3IL1 ABCG1 CD6 EVI2A CD3E HPSE ARHGAP18 MAN2B1 ECHDC3 HLA-DMB THEMIS2 IL10RB ANXA11 UGCG CARD6 CNPY3 CIITA CARD11 FMNL1 SLC17A9 CREG1 SLC16A10 PTPN18 DOK3 ELF4 SLC9A9 TNFSF10 FPR1 GIMAP1 THBD CLEC9A OTULINL PIK3R5 PRF1 KLHDC7B PEAK3 ICOSLG DAB2 RILPL2 RASGRP4 GM2A SOWAHD IFITM2 SLC29A3 SPN INAFM2 LY86 C5AR2 HCAR3 S100A8 NFAM1 TLR6 CCL13 CLEC10A ADPGK CERS2 CD33 LY96 NEURL2 ABHD14B ACSL5 GLDN CAT LSP1 TNFSF13 MFSD1 TRAP1 HLA-DMA RAB27A TASL ERAL1 HRH2 ADCY7 ITGAX HMGCR SESN1 FGF20 LIPA TLR9 CASP10 TPK1 AMPD3 AIF1 RNF19B TNFSF12 IFNGR1 MMP7 P2RY6 CLEC4G LCP1 S100A11 SPINT2 TREM2 STING1 LACC1 DUSP3 COQ2 SYNGR2 HSD3B7 TLR7 P2RX4 ARHGAP45 HSD17B11 MYO1G TAGAP RIPK3 FFAR4 BMP2K BIN2 PSTPIP2 DNASE1L1 RAB42 ARHGAP24 GMFG DLEU7 CST7 C16orf54 CYBB TMEM273 PRSS23 RASAL3 KYNU POU2F2 TACC2 PRSS36 HLA-DOA HEXB IL2RB MS4A4A CIMAP1B TNFRSF10C TNFSF13B NAIP KLHL6 RIN3 SIGLEC11 CTSH IGSF6 NFKBIZ SUSD6 TRADD SELPLG HACD4 JDP2 VAT1 RAP2B ACP2 SUMF1 ACRBP LTB HFM1 AGMAT SCAI GPR183 C1QB CFI HLA-DPA1 PTPN22 GAPT NLRP3 MSLN UHMK1 SH3TC1 KCNK6 GAS6 TANGO2 MYO1F SMAP2 ITGB7 CMTM6 SFT2D2 SYK SDS TNFAIP3 CXCL6 CXCL5 SRGN MGAT4A MBD2 ARHGAP25 WIPF1 ASCL2 LAMP3 LILRB1 TLR8 HLA-DOB CLEC17A ANXA4 SPTLC2 SLFN5 SLC49A3 VASP CD300E GPR82 MANBA IL13RA1 ARHGAP9 GPR34 CD7 CR1 SCAMP2 IRAK3 SLAMF6 KCNK13 PPM1M AARSD1 CHCHD7 C5AR1 PLAUR ZNRF2 OTUD1 MGAM CASS4 CLDN23 CHIT1 CAPZB HPS3 RCSD1 PPBP CASP1 PCED1B SMCO4 GYPC BLNK PLD4 AOAH SLAMF8 PIK3AP1 PYCARD DENND3 SUSD3 OSM FERMT3 IGFLR1 INAFM1 SLC15A3 CDCP1 ABI3 TSPO RASSF5 STAC3 LYL1 ETS2 NAGK RNF144B IL23A PRDM1 CCL23 HHEX DRAM1 TMIGD2 MMP1 PTPRCAP TRAF3IP3 CD5 IL6 MAF MVP CTSC ADAM8 HMOX1 ADGRE1 LPXN ARHGAP30 FKBP15 LGMN RAC2 S1PR4 KCTD12 CAP1 RNF135 DUSP23 ADRB2 WIPI1 HLA-DQB2 PZP UBD LTBR DIPK1B SH3BGRL3 RNASE6 GRN FAM76B PDCD1LG2 CD37 TFEC IL32 FLI1 MSR1 ZKSCAN7 MAGED4 NKG7 SLC8B1 CYTH4 PLEKHO2 CD44 JAML TNFRSF10A C1RL SPINK1 FCGR2B SAMHD1 ENTPD1 STXBP2 CTSZ HPS5 COXFA4L3 TBC1D22A OLR1 CACNA2D4 RGS16 MITF MAP3K8 TIFA ACBD6 FCGBP FTL JAK3 AQP9 PSD4 C5orf58 APOC2 NKAPD1 CD40 FOSL2 OLFML3 MEF2A CD163 AREG SASH3 CALHM2 FES CD74 CSF1R NDST2 HAVCR2 PLXDC2 F11R SLC39A8 SLA CFLAR SECTM1 DNASE2 CD84 ADAP2 DHRS9 RUNX3 TCIRG1 TBC1D2B SNX2 APOBEC3H FLVCR2 B4GALT1 CLEC2B PDE6G CTSB FGL2 LILRA5 H2BC18 IRF5 ARHGAP4

Column: 262_2024_3920_MOESM11_ESM.xlsx-Immune_gene_Cluster_2-gene
Genes (889): HS1BP3 CDHR1 ADGRA1 TUB TXNDC11 GMPPA USO1 CXXC4 TMBIM1 CSNK1E AJUBA TNFRSF11B GEM RIMS4 CCPG1 ARK2C MCUB STAG3 GNAZ CACNA1H KLRK1 GABRA3 STOM GSTA4 CCDC136 SRSF12 XKR4 APOBEC3D PALLD NCAM1 ASIC4 CDK5R1 CA10 FAM110A SOX8 INAVA SYN3 REC8 SV2A IGSF21 FHOD3 ELAVL4 MAP2 RECQL DNM3 ACTR1A MOB3C DLL1 POLR2L LGALS3 DACT3 ZNF488 SIX5 DLL3 KIAA0408 HES5 ANKRD13B NFE2L2 ERBB2 TP53I13 ILK TAGLN2 CNRIP1 TMEM169 MACO1 NCEH1 SLC38A1 FGF9 RAB9B DLK2 CUEDC2 TNS3 EFNA2 PKIA APOBEC3F SEPHS1 MKRN3 EFR3A TANK SEMA5B FAM110B AEBP2 TNFRSF1A NPPA CACNG7 APCDD1 MOB3B ELAVL3 PTBP2 KCNH8 GPC2 MAP3K20 NKD1 BCL2L12 SHISA7 STRN CASP8 TMOD2 RBSN EMP1 MPZL1 YAP1 TUBB6 ADAM9 CELF3 PHACTR3 GADD45G FAM117B TMEM71 CAMK1 NMI NR0B1 WHAMM RAB34 NUDT19 LGALS8 LRCH2 CTIF ADD2 C3orf70 AGPAT4 CHI3L1 SDC2 SPSB4 HCN3 MTCL3 SLC16A14 CHPT1 ZNF286A OPLAH OSBPL3 TTC9B MAPK8 CBS EPOP ERBB3 VAX2 APBA2 TMEM35A BCL10 GPS1 POMGNT2 TIMP1 MFAP4 CADM2 SLC30A7 FZD7 VAMP7 HHAT CNTNAP5 MYB PCDH7 CRYGA LRRTM3 CIB1 MDFIC TSPAN4 CCNG2 STMN4 AGTRAP MAP7D3 SCRT2 KLHL25 SLC22A17 SAPCD2 FAM114A1 SH3GLB1 LHFPL3 MAST1 VSTM2B SMARCB1 PLPPR3 RBM4B CORO1C TMEM100 EVL KCNA2 LEPROT CACNG4 CFHR1 TMEM132B TRIP6 DAP3 RNF112 CCP110 GALNT13 CNTFR CACNA1A DNAJC22 LRRC1 MESD TMEFF2 CLASP2 FKBP10 TSPAN13 DEGS1 DIRAS3 DCX NUAK2 USP53 PFN2 TMSB15A DISP3 IRF2 EEPD1 SMIM18 LRRTM1 B3GNT5 TLCD3B GRIP2 LIMS2 CHRAC1 NOG FHDC1 CHST14 FXYD6 ZNF775 WDR17 FMOD DRP2 GLRA3 PCSK1N C1orf56 FAM47E RBPJ FBLL1 ABCC8 OSMR SCN3A TRIM6 THSD7A WWTR1 CYBRD1 SERPINB6 MYL12A CILK1 CAVIN1 SLC35F1 COL20A1 SATB1 LSAMP PI4K2B ABCA1 SEC61A2 LRP10 TUBB3 PPIB GPR17 NIBAN1 BTBD17 PPP2R5B LAMP2 SLC67A1 PCDH11X LAMA2 UNC45A PCBP4 KIF26A GSAP CAST CPT1C BNIP2 GORAB SWAP70 PCYT1A APOBEC3A ARFGEF3 TFRC LAPTM4A SPATS2L MTMR9 SLC10A3 ANKUB1 SBK1 ENOX2 KIF3A ZBTB38 CLSTN2 SIRT2 ATP10D PACC1 LTBP1 RPRM EMP3 ELK3 VIPR2 NUTM2E LRRTM4 BRI3 RASL11B PDPN IL6ST SEPHS2 PLA2G5 CYP4V2 PRDX6 DGKI OSR1 DNER PLXNB1 KANK2 CLIC4 PELI1 RNASEL CMTM3 PROS1 GSDMD ZNF804A NXPH1 GALNT10 IGFBPL1 AFAP1L2 AGPAT2 LRRC4 SOX6 CASZ1 GALM PDLIM4 TICAM1 MARVELD2 RTN4RL2 NCAM2 FGFRL1 TNC TCTN3 NRXN1 GNG4 SLC8A3 MCF2L TMOD3 ZFPM2 EVI5L GNG5B SPATA20 HFE KLRC1 ABHD6 GALNT4 FAM222A GRK4 C2CD2 PRRX1 MMAA AP3B1 TRPS1 SLC39A4 FADS1 IGFBP7 MDGA2 DPYSL4 RNF208 TNK2 SORCS3 ASXL3 INSM1 PRX SPTBN2 P2RX7 VWA5A GPX8 BOC FRS3 TMEM41A TMEM170B GAL3ST1 MTMR2 GPRIN1 DNAJC10 MARCKSL1 GLCCI1 EPHB4 OMG USP49 ATCAY SGTA LMO1 SLC24A1 MMP24 GAL3ST3 MYCL EOGT ATP13A5 FXYD6-FXYD2 TMEM145 CLIC1 DYRK3 KLRC4 BCAN TOX3 IFNAR1 GNG5 SOX4 CLGN FSD1 CTF1 CD200 KCNQ2 MVB12B UBALD1 KCNS3 HSDL1 TTC23 GPBP1L1 FGF12 DUSP9 ZNF267 ERP29 MTMR11 SLC25A24 IKBKB CSMD1 SLC35D1 SPTY2D1 STK3 BCL7A CD151 PHLPP1 PDGFD WASF1 NKX2-2 CNKSR1 ERMAP SMIM10 UGT8 IQGAP1 SMPD3 NXN SEZ6 SLIT1 DCC S100A6 UPRT RSPH3 ADGRL3 SLC30A6 SYT6 PLCB1 PLP2 SMARCAL1 SLC35F5 NKAIN1 RHBDL3 LNPEP CTDSP1 KY CELSR3 FGFBP3 XYLT2 NTNG2 MAPT TAPBPL VASN SLC39A1 SPHKAP TRIM67 MARCKS ATAT1 ITGA2 MICA IGLON5 ACOT9 CRMP1 ACSF2 KLHDC3 CBLN3 ARHGEF7 NOVA2 RNF122 GRIA3 GLMP ZSWIM5 WSB2 MAP3K6 GAREM2 LATS2 PDIA3 DBN1 NOL4 SLC2A10 NKAIN4 KCNIP3 USP25 ATP6V0A4 CAMSAP3 IL17RC CTTNBP2 KCNK3 NEU4 B3GNT9 GPSM2 RREB1 RASGEF1B REXO2 COPZ2 BCAP29 SHROOM3 SRXN1 TRAM1 PIK3R3 HSPB1 SMPD1 FBN3 GNG8 CSRP2 ATL3 RAB33A LRRN1 GRID2 RASL10B PODXL2 GRIK2 CARMIL3 STMN1 EFEMP2 CFAP20 RCOR2 RALB SOX10 MLLT11 AIFM2 RAC3 ADAM23 RNF145 RGS14 NRXN2 ZNF454 PLPPR1 EPHB2 PCDH15 C14orf132 MNX1 KDELR1 UBE2E3 SCG3 MEX3B YY2 CDHR2 RNF144A NTN4 PLS3 FERMT1 IKBIP TRIM36 ANXA1 KHDRBS3 CEP97 NECTIN1 CIT MPP2 UGP2 SPATA1 PTP4A2 ADCY5 LGALS1 ZSCAN16 CHST2 GRB14 CD109 SRRM3 CCND1 PAM PLAAT1 KLRC3 KLRC2 GRIA2 HS3ST3B1 DNAJB5 DSCAM TNR MGP LRRC20 FAM13C DLGAP1 EPHB1 SHC3 FOXO6 MRC2 PLEKHF1 TRIP10 MMP15 CFH CASP7 GPR85 DSCAML1 HR SH2D4A TNFRSF13C LTO1 EIF2D POC1B-GALNT4 RIPPLY2 KRT7 HMX1 ARHGAP33 RNF150 CNTN1 ELFN2 ZNF821 LMAN2 MEX3A KRR1 GPR3 IMPA2 LMTK3 METTL8 NANOS1 NUDT9 LNP1 MYCN CBX8 STEAP1 ADGRV1 SOX11 UPP1 CASP6 SMYD4 PDZD4 CCDC102A RNASE4 ADAM22 SDC4 C2orf80 CHRNA4 PACSIN3 EDEM3 EVA1C PLD6 MYO5A TMEM121B MMD2 SRC FAM171A2 NALF2 AMOTL2 RASSF8 HDIP1 NETO1 CRYAB RAB13 GUSB PHTF1 DRAXIN PDXP B3GALT2 NOVA1 KCNK10 SRGAP3 REEP1 CRHR1 UPK2 BCL11B RIT2 ANO6 PCSK5 ETV1 ZNF74 NAT16 GSX1 PHF21B HIP1R TMEM108 JPT1 ENPP6 AIDA MXD4 FAM219A DGKB TMEFF1 GPR137C EFNA3 STEAP3 MPZ KLRC4-KLRK1 KCNJ11 PAMR1 SLC25A43 KIT GDAP1L1 LAPTM4B ELMO1 FKBP9 DPF1 KCNB1 FAM91A1 S100A16 PRKG2 ISG20 SLC2A4RG TMEM35B RTKN MOB1A HRH1 ARHGEF9 TMEM221 GNG2 MYO16 RALGPS1 P3H2 CCDC167 CBLN1 ZDHHC11B OPN3 SIM2 DNMBP CNPY4 PIANP DYNLT3 RAP2A HSPB6 BMPER TMEM59L LRRK2 CEP112 FUCA2 BEX1 NUTM2D ETF1 UBXN11 SMIM3 ARID5A PRSS12 TMEM79 METTL27 PPIC RIPK1 PDE3B ARHGAP29 NCALD SPPL2A ACVR2A XKR7 SYPL1 CAVIN4 TMEM196 GSTK1 CD2AP SMOC1 RUFY3 PRKAA1 SUCLG2 PTPRO USP43 H1-10 CGNL1 NUDT11 FRMD5 SALL3 DTX4 ROBO2 CROT CPQ ADAM10 LRRC8B FAXC DUSP26 TRIM65 ARL15 DEPDC7 SH3BP4 DNPEP CORO7 YPEL1 ASIC1 CD164 PRICKLE3 FAM43B NHS ZNF217 PATZ1 HSPB3 SUSD4 DCTD PALMD TWSG1 BHLHE40 GPT2 LINGO1 PCDH11Y CUL7 CELF5 ZBTB18 C1QL1 UNC80 ZNF469 PTPN14 APBB2 ACOX2 PLPP7 DIPK2A SYT16 HOMER2 MAST4 ADGRB1 PARP4 CDH13 EYA1 LINGO3 SLC1A1 GNAI1 BET1L PKNOX2 GPC4 PSEN2 B3GAT1 MCFD2 CXCL14 KIF21B BHLHE22 TMCC1 ALCAM ANXA6 TAFA5 ABHD15 HEBP1 TRAF5 RUFY1 BMERB1 DPYSL5 POGLUT3 OPCML OLIG1 HRK ZEB2 B4GALNT1 S100A10 VIM KIF16B EFNA4 KLHL24 ANXA2 CD63 PAK5 RICTOR SMIM17 CAMK2N2 ERI1 TVP23B ZFTA C1orf54 SLITRK1 TMEM64 CAPN2 OLIG2 GCHFR RIN1 EVA1B MEIS3 MYT1 ANGPT1 RCAN1 COL9A1 PYGL PRPS2 ZNF764 REST SLITRK2 LRRTM2 KLHL35 ADGRB3 SLCO5A1 UBE2E2 SLITRK5 ZNF738 NFATC4 BRSK2 NTM RPS6KL1 BLVRB SNX33 LCTL SLC25A23 ARHGEF16 TDRKH FLRT1 SHD SPTLC3 ATP6V1C2 MIIP RAP2C TUBB4A MTSS1 SLC25A41 TMCO4 MEGF11 ZDHHC22 GCLM EGF DCT TVP23C

Column: 262_2024_3920_MOESM11_ESM.xlsx-Immune_gene_Cluster_3-gene
Genes (437): LIF FKBP1C TMEM184A RUNX1 TLCD5 CEMIP2 NFKB1 GKAP1 ANK1 CREB3L2 TUT7 LOXL1 ETV6 COL1A1 CARNMT1 COLGALT1 EVA1A MAFK TFAP2C TBX19 INSRR FGFR1 PTPRU COL5A1 LIMS1 ESYT2 TEAD3 NRP2 CHPF TSLP SLC20A1 ADAMTS1 TNFSF9 BAIAP2L1 C7 CALU SLC35C1 ITGA4 CD276 TNFSF4 SNAI1 COLEC12 MLPH ZNF436 STC1 B4GALNT3 ATP11C BMP1 CYP1B1 HTRA3 RAB38 POFUT2 KCNN4 LOXL3 ZNF883 PLOD3 RUNX2 TPM2 USP30 SLC12A8 DTX2 RBMS1 COL15A1 RPS6KA3 SCHIP1 KIRREL1 KRT8 MMP14 SH2D2A LAMC1 SYTL5 ORAI2 TMEM186 NIBAN2 LMNA CDH20 OPN1SW CERKL ASCL1 TMPRSS5 BACH1 GXYLT2 KDELR2 PDLIM7 CSPG5 CNN1 SVEP1 CDH11 WWC2 PDIA5 RAI14 PHLDB2 CEMIP ABAT PDIA6 ISLR PLAU OSBPL5 COL13A1 LRRC15 NBL1 OTULIN SGMS2 PRPSAP2 NUCB1 A4GALT AIM2 IPO4 YBX3 FHL2 RND1 PRAG1 MFF RFX8 ARID5B FAM167B VCL GCSH ITGB1 CALD1 NKX3-1 PPP1R18 SEC23A GDPD1 HAPSTR1 ECM1 DIAPH2 COL8A1 CTSK TRAM2 CKAP4 ESYT1 P4HB COL18A1 VEGFC NUMBL PTGER2 P3H1 CD70 ARF6 C3orf80 SRPX2 SERP2 FZD5 EFNB2 FAM20C NDEL1 CHPF2 DOCK11 MFAP5 ANO1 GALNS COL14A1 TNFRSF10D KIAA1217 ATP7A KCTD10 GJB2 PKD2 MYO1E LPP COL6A3 ERRFI1 GRK5 ASRGL1 MSI1 MGAT4B HIVEP3 PMAIP1 SSC5D PDIA4 ADAMTS12 THBS1 PTK7 DKK2 ITGA5 CDKN1B CHSY1 ASPN LRP12 ABCA13 LOXL2 AIF1L SERPINF1 HS3ST3A1 TAGLN SNAI2 PHYHIPL IL11 LRRFIP1 MYL9 GSG1L EHD4 FRMD8 FURIN OAF SSR1 FBLIM1 IMPDH1 EHD2 TXNDC5 DKK1 TSPAN9 TTYH1 SIGLEC12 NECTIN2 IGFBP4 FHOD1 ACTA2 OLFML2B CRTAP SHC1 LUZP1 COL5A2 CRISPLD2 FOSL1 ACAD8 ADAMTS16 ARNT CLPTM1L SMAGP RNF217 IRS1 ITPRIP EPHA2 IQCJ-SCHIP1 COL1A2 NRP1 DNAJC3 TMEM43 TBC1D8B STT3B ANKRD46 TSPAN7 LAMB1 NRIP1 KLF15 DCUN1D3 TUBA1A RFTN2 PARVA LRRC8E SPOCD1 ADAMTS2 MXRA8 PPM1F ADAMTSL1 PXN EPHA3 PVR TMEM214 MANEAL UBE2Z STT3A PCSK7 FKBP1A TSHZ3 QSOX1 C12orf76 ADAM12 COL6A1 IRX3 CLIC3 KAT5 ADAMTS9 VXN SPHK1 COL6A2 SELE TBX2 FAM181B PMEPA1 WNT2 STARD13 PRRC1 PCSK1 FN1 XBP1 STARD5 COL3A1 DCBLD2 ATP8B1 MOCOS PAAF1 MME CTHRC1 MXRA5 ANTXR2 DNAJC18 ST3GAL1 ACTG2 SFRP2 IL27RA EDEM1 RIMKLA CELSR1 AQP3 FAP PLOD1 SPON2 PXDN FKBP11 TGFB1I1 PHETA2 FZD1 SDC1 CKB SVIL RCN3 P4HA2 GALNT7 MAPK8IP1 FBLN1 LRRC8D SNTB2 APOD MSC TMTC1 INHBA ACTN1 TRPV4 FOXP1 UBASH3B SNX9 MEDAG CALR RRBP1 KCTD9 SDF4 TGFBI PALM2AKAP2 PPM1K MACIR SLC4A7 SEC23IP MYO1C PAIP2 KDELR3 CDC42EP5 FKBP14 ITPRIPL2 IFI16 HDAC7 PTPN9 SLC19A1 BMP7 PTPN12 MCTP2 CLMP FBN1 CDR2 C1QTNF6 CNN2 SLC12A7 TMED9 SCD5 HSPA5 SHISA5 ENHO GPR157 STRA6 DNAJC21 ADAMTS4 PODNL1 RBPMS TWIST2 LUM BACE2 UAP1 EREG SGSH BDKRB1 FNDC3B KRT18 EMILIN1 SEC24D RGS3 NEXN EBF1 KLF16 SH3BP5 OMD ITGA3 ITPR3 MMP13 SUSD2 PTGES TMEM26 MALL SEL1L3 ZDHHC18 ERN1 SBNO2 DPT KLF5 GRIK4 MAP2K3 GALNT2 PDLIM1 COL12A1 EPYC ZDHHC5 TTC39B REEP4 GALNT5 MICOS10-NBL1 PRR16 TPM1 THRA BDKRB2 SERPINH1 LTBP2 SLC26A2 KRT80 KCNMB1 RIC3 ATP13A3 MYADM PPP1R3B INPP1 ADAMTS14 P4HA3 DCN TADA2A MMP11 LZTS1 HES6 ANPEP LMAN1 SYDE1 EGFLAM PCOLCE TLCD2 SLC35B3 AMMECR1 TPM4 SLAIN2

Column: 262_2024_3920_MOESM11_ESM.xlsx-Immune_gene_Cluster_5-gene
Genes (108): NARF IRF1 BTN3A3 WARS1 ZC3HAV1 IFI27 ANGPTL6 GBP5 HESX1 HLA-B HELZ2 PARP10 IFIT2 SHFL SDSL ZBP1 PARP9 RSAD2 TLR3 PSMB8 TMEM140 PML SAMD9 ERAP1 GBP4 CXCL11 RIGI STAT1 TCEAL7 PLSCR1 BTN3A1 FLT3LG LY6E TRIM69 BTN3A2 OAS1 DTX3L IFI35 GCH1 CMPK2 LAP3 STAP1 TRIM14 EPSTI1 NLRC5 TRIM25 OAS2 OAS3 TAP2 LGALS3BP PSME1 IFITM3 PARP12 HLA-A EIF2AK2 CXCL10 ISG15 OASL APOL6 SOCS1 PSME2 GJD3 GBP1 USP18 IFIH1 PSMB9 DDX60 XAF1 IFIT3 DHX58 HERC5 BATF2 UBA7 DDX60L SP140L SAMD9L APOL2 HLA-C IRF9 HSH2D TAP1 IFI6 BTN2A2 TRIM21 STAT2 IFITM1 SP110 ZNFX1 B2M BST2 GBP3 HLA-E UBE2L6 IFI44L IRF7 LAG3 PARP14 TRIM5 MX1 RTP4 IFIT1 IFIT5 TRIM22 ETV7 MX2 HERC6 APOL1 IFI44

Column: 262_2024_3920_MOESM11_ESM.xlsx-Immune_gene_Cluster_6-gene
Genes (37): HOOK2 CCN1 NR4A2 CCL4 DUSP1 NR4A1 JUN SGK1 GADD45B CCN2 EGR2 FOSB CCL4L1 HBEGF JUNB BTG2 FILIP1L ATF3 ZFP36L2 IER2 KLF10 CCL4L2 KLF4 KLF6 TRIB1 CSRNP1 CCL3L3 CCL3 FOS CCL3L1 EGR1 TNF EGR3 NR4A3 ZFP36 KLF2 SIK1

Column: 262_2024_3920_MOESM11_ESM.xlsx-Immune_gene_Cluster_7-gene
Genes (11): DPP4 C6orf15 TRPM3 CHRNA1 NCMAP CPNE4 HABP2 NOS2 TMEM154 PDGFC CHSY3

Column: 262_2024_3920_MOESM11_ESM.xlsx-Immune_gene_Cluster_8-gene
Genes (14): CD274 ARSJ CHRNA9 PLIN3 ZNF423 IRAK2 KCNK2 GDF15 TNFRSF12A CLDN1 NT5E SYT12 CNIH3 NEDD9
